Source: Rummagene, which extracts columns of genes from supplementary tables. Genes are given as human symbols even where the study used another organism, and not in the table's order.

Genes (8): ZNF823 EPHA2 CYP3A4 HJURP TRIM28 STAT1 CASP3 SP2
Column: PSP4-7-166.nxml--Gene_protein
Caption: to those that are reportedly of diagnostic value for heart failure. Summarized in Table **3**  Top 10 predictors and their corresponding regulating microRNAs that are reportedly of diagnostic value for heart failureCYP3A4ZNF823CASP3HJURPEPHA2STAT1SP2PDGFR‐ATRIM28TOP2A

Genes (9): MAPK12 JUND TOP2A MAX RXRA NR4A2 STAT5A TCF7L2 HOXA5
Column: PSP4-7-166.nxml--Gene_protein_1

Genes (9): GATA3 TCF12 AHR FOXF2 BCR FLI1 EDN1 CTCFL SMC3
Column: PSP4-7-166.nxml--Gene_protein_2

Genes (6): IRF1 H2AX CYP2D6 SMOC2 MAP3K5 E2F1
Column: PSP4-7-166.nxml--Gene_protein_3

Genes (9): SP2 ZNF823 TOP2A EPHA2 STAT1 CASP3 HJURP TRIM28 CYP3A4
Column: PSP4-7-166.nxml--Predictors

Paper: PMC5869547
